Paper: PMC8577262
Source: Rummagene, which extracts columns of genes from supplementary tables. Genes are given as human symbols even where the study used another organism, and not in the table's order.

Column: AJA-23-627.nxml--Unnamed_0
Caption: **Supplementary Table 5**  Percentages of involvement of the different sperm flagellum reported genes in the different cohortsDNAH1CFAP65CFAP43 and CFAP44FSIP2AK7WDR66 (CFAP251)CFAP69ARMC2
Genes (5): CFAP65 DNAH1 FSIP2 CFAP69 AK7
